Paper: PMC8869209
Gene lists read by software from the paper's tables and supplementary files (Rummagene). Names were converted to human gene symbols, whatever the organism studied; row order is not kept.

Column: biology-11-00259.nxml--Gene
Caption: Using the Oncomine database (**Table 1**)  Comparison of mRNA expression of Annexin family members between bladder cancer and adjacent normal tissues (Oncomine database)ANXA1ANXA2ANXA3ANXA4ANXA5ANXA6ANXA13
Genes (7): ANXA1 ANXA13 ANXA2 ANXA3 ANXA4 ANXA5 ANXA6
